Paper: PMC4551321 (part 1 of 3)
Source: Rummagene, which extracts columns of genes from supplementary tables. Genes are given as human symbols even where the study used another organism, and not in the table's order.

Column: supp_E15-04-0245v1_mc-E15-04-0245-s02.xlsx-common-Gene_names; supp_E15-04-0245v1_mc-E15-04-0245-s02.xlsx-PCA_not_norm-Gene_names; supp_E15-04-0245v1_mc-E15-04-0245-s02.xlsx-Normalize-Gene_names; supp_E15-04-0245v1_mc-E15-04-0245-s02.xlsx-Normalize-Gene_names_1; supp_E15-04-0245v1_mc-E15-04-0245-s02.xlsx-For_PCA_norm-Gene_names; and 1 more
Caption: Supplemental Materials
Genes (1298): TOM1 TMEM63A FKBP3 RALB RIOK3 ESYT1 BAG3 PPP2R2A SLC38A7 SEMA4B PICALM USP15 PIP4P1 METAP2 CDK2 LDHA MVP TXNL1 SKIC3 TSPAN13 NME1 SPECC1 SUB1 NSF PKN2 MID1 SEC23B ZC3HAV1 EML4 SNAPIN HLA-A PTPN9 SND1 AP2S1 CLINT1 DNM1L FAM91A1 PDCD4 NIBAN1 VAV2 TARS1 RPL35 MCM4 ARL8B FSCN1 PSMD1 BLOC1S4 EIF3D RPS15A CDK1 PYCR3 HARS1 PRDX2 STX8 GNAI2 SH3GLB1 B4GALT1 RPL17 PSMA6 ATP2A2 PCDH17 GAA GSPT1 PTPRJ PSAP CSNK2A1 DCTN4 MCM7 LGR4 SERBP1 KIF13A ANXA11 YARS1 HIP1 SNRPD2 TUBB TMEM237 PPP2R1A PSEN1 LGALS1 PSMD13 RHOF PDHA1 ROCK2 RPL30 ZDHHC5 RUFY1 LYPD3 CSRP1 NMD3 RAB9A EIF2S1 ALDH3B1 HOMER3 STX17 PTP4A2 DHX9 LAPTM4A ATP11A PAICS PLA2G4A TSPAN31 ATP13A3 RPS8 MAP4 PSMB9 OCRL LAMP2 WDR26 ZC3H15 FNBP1L SDCBP MOV10 GOLPH3 PSMA2 ROCK1 STX12 LIN7C CALU NUMB MDH1 NARS1 GPRC5A IPO8 PDCD10 HNRNPU SLC7A1 KRAS PSMD5 NHERF2 AHCYL1 CAST EIF3F GNB1 FMNL1 IQGAP1 RPS12 COPB2 NPLOC4 CCDC6 LSS BAG2 TTN RPS5 TPD52L1 MAPRE1 RPS27 PRPSAP2 GYG1 NPC2 PSMD8 RHOB HSPA4 RAP1B DYNC1LI1 IARS1 TARBP1 VPS45 CD63 PFKM WARS1 ITM2B RBX1 PCBP1 LMAN1 UGDH POLR2B DNAJC13 IGF2BP1 SLC27A2 PIK3R4 LRP8 KRT18 EZR EIF3E SMC4 PLCD3 TGFBR1 EIF3K SPART MET APOL2 GAPDH RPS7 PPP1R3C AP1B1 CUX1 GEMIN7 FARSB NHERF1 TAGLN2 FIG4 LRATD2 PHKA2 PRMT3 EEF1B2 JAK1 USP16 CRYZ UBQLN1 RRAS VAMP4 RPS3 CRIM1 PSME1 RAB35 TRAPPC8 SH3PXD2A PDAP1 RDX MTMR9 GNS ITGAV GAK AP1S1 RAB5C PTPN11 AP3D1 EPRS1 DIP2B TTYH3 EIF2B1 ARRDC1 VARS1 ANO6 CPNE2 RPL24 NAPG ABCE1 TUBA1B OSBP LAMP1 IST1 AXL TFG EIF4G2 CD320 RCN1 USP14 BUB3 MAP7 RPS15 CLTC IVNS1ABP GSK3B RABAC1 ACSL4 ATP2C1 PKP3 HGS KPNA2 GNPNAT1 RPL9 LRRC8A VASN NAA16 SCAMP3 CAPZA1 ARHGEF10 RPL19 NEMF CACYBP NCSTN NOTCH2 BYSL CPNE3 ACP2 RUVBL2 KCMF1 RPN1 ITGA2 SYNGR3 AIMP1 PSEN2 ANAPC10 GPS1 SPRYD7 MYO1E FMNL2 RPL34 RAB12 DNASE2 ATP6V1A ANAPC4 PSMB2 FLNA FERMT2 TGOLN2 RPS23 FARSA PRMT1 PSMG1 DDX1 MPZL1 MARVELD1 VCP TMF1 HSPB1 STUB1 RPL22 RIOK1 SLC29A2 XRCC6 ROR2 LARP1 GEMIN5 CHMP4B RPL13 GTPBP1 IL6ST RPL23A PSMD3 NAA10 PSMC1 PIK3C2B DIAPH1 PSMB7 DNAAF10 CLTB LGALS3BP TCEA1 ACTR1B OLA1 YBX1 ATL2 RAB43 POLA1 MYL6 CSE1L SMC2 LARS1 PPP6R1 MCM2 MFSD1 CTSB ILK CDC42 NUP188 SQSTM1 GDI2 PSMB4 RPL27 DAGLB SNX5 HNRNPK ATG9A PPIA NPR1 ADRM1 PEG10 GLB1 PTTG1IP ATIC QSOX2 SNX6 SLCO4A1 TRIM25 ITGA3 EEFSEC DNM2 RAB4B ATP1A1 RPS18 TPP2 MYH14 RAB18 PTPRF AAK1 STAT1 RAB8A CTSL ANKRD52 TUT7 NRAS ATP6V1C1 FASN G6PD ADGRG2 SYNRG ATP1B3 MTREX GEMIN8 PKP2 PGM1 LSM14A RNF149 CDC23 ARHGEF28 PALM KLC2 VAMP3 PSMA1 CTSZ TNPO1 BIN1 KPNA1 PSMB6 NAP1L1 PRKAR1A ARF5 GYS1 PFKL IGF2BP2 UNC45A MYADM MCM3 RAB10 RARS1 EIF3A TWF1 OGT HLA-C SEC24D TRIP10 CFL1 LTN1 GTPBP4 PSMC3 SLC3A2 KPNB1 COPS4 RPS24 BORCS6 SLC29A1 PRKCD DYNC1LI2 NDFIP1 ACTR1A FAU MYH9 NUDC NPTN RPL3 EIF4B PELP1 NAA25 TUFM RPL36A RPL13A RPS16 TCP1 HSP90B1 RPL35A POLD1 STX7 LEPROT CSNK1A1 CLTA RPS6KA3 MYO5A MCM6 NIBAN2 LMNA INF2 RPS3A SLC4A2 VAT1 GRN WDR77 SPNS1 H4C1 ANAPC7 FAM3C PSMD12 CUL3 RACK1 SCAMP1 STXBP1 TMEM63B GNAQ PRDX1 CPT1A FTH1 TKT RPLP1 MAP4K4 CYSTM1 AP2A1 RPL7 TUBB4B ZNF622 PSMG2 RPS19 PAAF1 SHC1 AHCY CPD LRRC47 DHX15 EPHB4 SURF4 ARFIP1 TM7SF3 CSNK2B CTNNA1 CAD RPL12 IMPDH2 YIPF5 ABCF2 F11R RUVBL1 MKLN1 NDFIP2 TRAPPC5 ABCC5 FLOT2 TBC1D4 ZWILCH SPAG5 ZW10 JUP PDCD6IP SNRPD3 PRPS1 CTNND1 ANAPC1 SWAP70 SETD3 LDLRAP1 MYOF PSME2 YWHAB F8A1 USP7 B2M ACSL3 PARP4 FOLR1 ANXA4 PNO1 STXBP3 PACC1 RAD23B EPHA2 SEC24A HIP1R AIMP2 PODXL RHOA LEPROTL1 NHSL3 TBC1D23 SEC22B RNF13 CCDC50 MAN2A1 CCT2 GART EIF3B NCAPG PRRC1 PLP2 GNA13 PHGDH EHD4 ARHGAP1 UPP1 CUL1 SLC12A2 CDC37 RPS14 RUFY2 OSBPL10 GNE IGF1R LUC7L2 DDX6 SLC12A4 CDC50A TSR1 RTN4RL2 TUBB6 RPL14 CD47 ITGB1 IRS2 CNP CCT8 CCT6A TMEM179B VDAC2 RPL36 RPTOR DNAJA2 PSMC6 TXNDC9 MYO1B CTTN SEC24C SCAMP4 L1CAM TMBIM1 RAB14 NAPA RPS29 SEC31A ZNRF2 SNAP23 EIF3M CD44 KIAA0319L TPI1 VANGL1 KIAA2013 PYGL GGA2 SLC19A1 CLIP1 GNAI1 CAP2 CROCC IPO5 KIRREL1 SLC39A1 BLOC1S1 HEATR5B BLOC1S2 UCHL5 MYO1C BMPR1A TSR3 HSPD1 SLC46A1 ELP3 GNB2 RPL21 SYNJ1 SF3B3 XRCC5 ATP6V1G1 OASL SERPINH1 DNAJC8 NEDD1 RAB5B BLTP3A SFT2D2 CNNM3 ARFIP2 RHOG NMT1 RAB23 RTCB HSPA6 CAVIN1 MAPK3 TMED1 RAB32 OTUD6B SLC30A7 ABCG2 GBF1 LRP10 ATP6V1E1 YIPF6 EPM2A STX16 EDF1 SLC38A1 BCAM PA2G4 STAT3 PLXNB2 AGL APEX1 GPR107 PTGFRN RPL8 TPBG CD81 HSPA8 PRDX6 SCAMP2 RPL23 RPL38 GEMIN2 ARF4 PATL1 PLS3 ANAPC5 SEC24B RAB21 HNRNPA1 EIF6 IGF2R ERGIC1 SNAP29 DRG1 DDX17 ELP1 PSMD4 AVL9 DPYSL2 AFG2A GDAP2 GLG1 DCTN2 RPL26 FNBP1 RAP1A CBS PARD3 STX6 PRPSAP1 KIDINS220 COPB1 CAVIN3 NUP155 EIF2B5 MTHFD1 RPL11 UPF1 PLCB3 CPNE8 RTN4 TRIM27 GFPT2 RALA NBR1 VPS26B ARFGAP1 VCL PPAT RPL18 FLOT1 FERMT1 RANBP9 IGSF8 EHD1 SLC2A1 CDC42BPB REPS1 CMIP STAMBPL1 HNRNPA2B1 RUSC2 B4GALT5 DDB1 HK2 NDC80 MSN PPP1CC FAM120A PSMA7 IGSF3 TLN1 COPS3 MELTF ZYX ASS1 GALNT6 PHKB SYNE1 RPS2 PRMT5 PACSIN2 KARS1 WASHC5 LAMTOR1 BASP1 AARS1 CCT7 EIF2AK2 EIF3H TELO2 PTPN23 HSPH1 EIF2B4 SCARB1 ANTXR1 PACSIN3 RFC4 SCARB2 SNX27 PLD1 SPRY4 TRAPPC11 WBP2 TNFAIP2 DLG1 NCAPH BAIAP2 UBR4 HTATIP2 STOM CD9 VDAC1 PGK1 PIK3C2A HPD PPT1 ATL3 NUP160 PLIN3 NCAPD2 RPLP2 MAPK1 SLC1A4 RPS21 DYNC1I2 LRRC57 UBE3C RIOK2 GEMIN4 SYNGR2 LMAN2 TRAPPC13 AMPD2 AP1S2 PHKG2 ATP6V0A1 FYN SLC44A2 TMEM131L BACE2 AGFG1 AP4S1 COPZ1 EIF4A3 YWHAZ POLR2E DENND4A DDR2 YWHAQ HEXA AP1G1 ILF3 COPA ARHGAP17 MCM5 MARCKS YBX3 UBE2M RPL32 CCDC124 CSNK2A2 FKBP1A POR TRAPPC12 CTSD SEC23A LSR STK26 TPD52L2 PSMD11 EIF3J LDHB PDHB PYM1 MPP7 DLAT PLEKHH3 COPS5 TNK2 VPS33B TMEM165 TOMM34 METAP1 AAAS ATP6V1B2 RPL10A PAPSS2 AFTPH RPL27A ATP6V0A2 PSMD7 SNX9 FKBP4 TMEM87A PTP4A1 SNX30 GANAB SLC16A1 PRKACA GRIPAP1 RPL5 CLCN3 DENND4C STX4 DDAH1 CRIP2 ANXA6 DNAJC6 EBF2 VAC14 P4HB ACLY CUL4A YES1 ITGA5 WDR44 NOB1 RPS6 CTSA ELP2 ANKZF1 YWHAE ARMC8 TMEM50A EDIL3 PAPSS1 UBE2V2 PSMD6 CD70 EPS15L1 RAB34 PSMC2 SCYL2 GNAS ADAM9 SLC43A3 RBBP4 LTV1 RFC5 CHORDC1 AP1M1 ATP6V0D1 ITCH KEAP1 NAA15 NCKAP1 RAB2A DNAJB4 SLC30A1 CHMP2A CD46 AP1G2 ATP9A RPL18A TRIM47 ROR1 EIF2A RPS10 RAB3GAP1 DNAJC7 CCT5 PFKP WWP2 GNG12 MAP3K21 DDX20 BAIAP2L1 EIF3I PSMA5 SEC13 RRAS2 CLASP1 VTI1B CD151 UBQLN4 AP2B1 PKM FER SERINC1 PLD3 ATP11C CDC123 SLC16A3 SNX17 TAOK1 STX10 EIF2B2 DSTN RPS9 SNRPF IFRD2 ENO1 LASP1 STXBP2 NAA50 EEF1E1 YWHAG TOLLIP PARVA NECAP1 ABL2 TJP2 IPO4 ARFGEF1 RAB11B AP3M1 PSMB3 NT5E AP2M1 AP3S1 VPS26A STRAP EIF5B BUD31 LLGL2 ITGA1 SLC38A2 ATP2B1 SRPK1 RAN DPP9 SNX1 VTI1A PSMC4 SNX4 CDC27 SLC7A5 STBD1 TFRC GNB4 M6PR LMBRD2 PPP1CB PRKAR2A SNX2 KLC1 BLOC1S3 RPA1 VPS4B MIF CARS1 SLC35F6 CSDE1 ALDH16A1 TRAPPC3 RAB1A SKIC2 GBA1 SNRNP70 ITFG1 TSG101 HEXB PCYT1A CAV1 VLDLR ADAM10 IMPDH1 PITHD1 ABCF1 AP1AR CCT4 KIF5B MAP7D1 SEC23IP PI4K2A AFG2B BTF3 ADAM15 EIF5 CALR CYRIB C8orf33 LRRC40 CLCN7 MARCKSL1 USP9X IPO7 NCOA4 BLOC1S5 CYFIP1 VPS4A MTMR6 RPAP3 PPFIBP1 ANKRD27 ATP2B4 ACTG1 SLC12A6 GGA1 COPS8 DNAJC21 TM9SF4 EIF4G1 DAP ITGB5 PYGB EEF2 PHKA1 GAPVD1 NACA PSMB1 TMED9 EEF1G PTMA RPL15 PPP1R3D NEDD4 CAND1 CDC16 SLK ANXA1 RPL7A HSP90AA1 ARCN1 DDR1 GPI SH3GL1 RUSC1 RPS4X GNL1 PLSCR1 SLC35B2 AP4B1 KLHL12 VPS35 CXADR AKAP13 EIF2D ERP44 SMN1 PABPC4 ATXN10 RPL31 EIF4A1 MRC2 TSPAN3 CAP1 PDCD6 GOLGA7 PI4K2B RPL28 CLIC1 AP3B1 TPRG1L SLC1A5 EIF3G SBDS ALDOA PDIA4 ZNF706 TMED10 OSBPL9 SYNCRIP TAOK3 ITGA11 HDLBP RAB5A USP43 WRNIP1 MAGOHB PLOD2 VCPIP1 ACAP2 PUM1 PEBP1 PPP5C DNAJA1 TRAPPC9 AP4M1 UGP2 DMD GFPT1 NPC1 RPL37A SLC20A1 STIP1 WASF2 LANCL1 PSMA4 GOSR1 PSMC5 ARFGEF2 EFTUD2 PSMA3 TBC1D5 FEN1 NUCLEOLIN HNRNPC ANXA5 CLN3 ATP1B1 CLTCL1 RPL6 GET4 PTPRS CD109 IPO9 GALNT2 RAB4A PSMD2 DHX36 GOLM1 SLC11A2 PLBD2 RAB6A TEPSIN PVR DNAJB1 KLHL13 EGFR RCC2 TRAPPC10 RAB7A DSG2 HINT3 ABI1 SORT1 DENR SFN VTA1 YWHAH COPG2 TNFRSF10B VAMP7 ZNRD2 HNRNPR URI1 AP2A2 ZDHHC20 PCDH7 STK10 OSBPL11 MCAM PDIA3 PRKAA1 PLPP3 RAB3GAP2 CPS1 PRKD2 MME PPP1CA NAGPA SNX3 RAB13 SYPL1 RPS20 AP4E1 RABGAP1 SRGAP2 FBXL18 BST2 NEU1 HPS6 EIF2S2 USP8 GNA11 IGF2BP3 PPM1H VAMP8 BSG SLC35A2 SLC39A14 CTPS1 RANGAP1 KNTC1 AGO2 RPL29 SEC16A HFE TRIM3 KLC4 C17orf75 EEF1D RPS11 CCT3 DNAAF5 RPL4 RPS25 GNAI3 LIFR LDLR PRSS56 BZW1 LNPEP DAG1 DTNBP1 UBE3A MTOR TMEM106B RPS13 VAMP2 DNPEP HSPA5 SCRIB NLE1 ARL6IP1 AGTRAP THUMPD1 PRPS2 ARHGEF2 TTI1 VPS29 NANS DNAJC2 PLXNA1 RRM1 PPIB RANBP10 EHD2 ACADVL PSMB5 ICAM1 DUSP12 TM9SF2 CCNB1 PSMD14 COPG1 CAPZB RPS28 ZSWIM8 PSME4 CCN1

Column: supp_E15-04-0245v1_mc-E15-04-0245-s02.xlsx-Cleanedup_set-Gene_names; supp_E15-04-0245v1_mc-E15-04-0245-s02.xlsx-Final_set_for_PCA-Gene_names; supp_E15-04-0245v1_mc-E15-04-0245-s02.xlsx-means_SE-Gene_names; supp_E15-04-0245v1_mc-E15-04-0245-s02.xlsx-for_prism-Gene_names
Caption: Supplemental Materials
Genes (1295): C8orf33 EFTUD2 AP2A2 SLC39A1 AVL9 CSNK2B SCRIB PTPRS KPNB1 SLC43A3 VANGL1 ANAPC5 TNFAIP2 CUX1 FBXL18 SNAPIN DDB1 EIF2B1 RAP1A LRRC47 USP9X STXBP3 VAT1 CPNE3 CAST TRAPPC8 CALU ILK CMIP UNC45A CAP1 UBE2M EGFR TRAPPC5 YBX1 TMEM179B RPS20 CAND1 PPAT MAP7D1 PRRC1 DHX15 EIF3A MRC2 EIF5 EIF3E SNRPF DCTN2 PSMD5 PCBP1 CSDE1 EML4 COPG2 CSNK2A2 GBA1 ZYX RPL4 SH3GLB1 TBC1D4 TGOLN2 SNRNP70 EPHA2 DYNC1LI1 ITGB5 SYPL1 FAM91A1 ARCN1 RPS23 GSK3B COPZ1 VCPIP1 PSMB2 TMBIM1 ICAM1 RHOB SNX3 B4GALT5 ARF5 CCDC50 PACSIN3 EEF1G CAVIN1 ACAP2 REPS1 FLNA RAB18 TSG101 WASF2 GET4 SFT2D2 BAG3 STAT3 RUSC1 DNAJC7 BMPR1A HSPA5 RPS4X NUP155 PPM1H SWAP70 ACP2 PYGB RPA1 GEMIN4 IGF2R BUB3 MAPK3 CCDC6 SPRYD7 MYOF CDC37 WRNIP1 MCM6 UGP2 RAB43 FTH1 ANKRD27 UPP1 FNBP1L PPP2R1A ZNF706 FARSB EDIL3 RARS1 FKBP1A AFTPH GLB1 ATP1B3 ALDOA PLXNA1 TRIP10 PSMB4 ATP9A STX12 EIF2B4 STAT1 CSNK2A1 RPS21 F11R YWHAB ITGA11 RPL18A CDC16 CPNE2 SLC38A7 EIF4A1 AP1B1 NEDD1 SF3B3 TAOK3 PLEKHH3 C17orf75 PRKAA1 YWHAH FARSA KIRREL1 TPP2 TSPAN3 GTPBP4 RTN4RL2 SLC30A1 APEX1 TCP1 STX10 PVR FER TRIM25 AP2S1 RBBP4 FLOT2 CD44 OLA1 CDC42 PAPSS1 AP4M1 MTREX SEC24A SERINC1 TUBB4B RAB4A STX16 TM7SF3 IARS1 TRAPPC12 CCN1 EEF1B2 GNS TUBA1B HNRNPK PSMA1 SLC19A1 RPL17 HSPA6 PLSCR1 TTN USP43 SERBP1 NCKAP1 NOB1 IGF2BP2 CTNND1 MCM4 IPO9 PEG10 UBE2V2 ARFIP2 YIPF5 TPBG AP4S1 MVP DNAAF10 DDR1 COPB1 LRATD2 GNB1 TRIM27 MCM3 MAGOHB SEC24C IFRD2 SLC38A1 PATL1 KNTC1 RAB1A RAB3GAP1 SEMA4B PSEN2 TRAPPC3 CDC27 PITHD1 GNAI1 GAK RPL7 PARP4 TNFRSF10B NHSL3 DNAJC2 RPL27 TLN1 PPT1 PYM1 NAGPA SEC23IP CLCN3 CTPS1 BSG RFC5 ZNRF2 LTN1 LGR4 TM9SF2 ABCE1 OASL MARVELD1 QSOX2 TNPO1 KPNA1 VCL PDAP1 HINT3 ZNF622 NCAPD2 PPP2R2A PDCD4 MYH14 MTMR9 FAM3C RPS12 HNRNPA1 PLBD2 RAB34 SLK DNPEP SORT1 TPD52L1 STK26 RAB21 DIP2B UBQLN4 CDK1 TTYH3 RPS24 STBD1 RPL34 EIF5B PPIB STUB1 RPS18 AP1M1 PRPS2 RPL15 RPL3 NRAS DLG1 TELO2 AAAS RAB5C AP1G2 SNRPD2 ANXA4 MCAM MAP7 RPL11 ABI1 METAP2 VAC14 COPS8 FEN1 TRAPPC13 CLTA MYADM CROCC EIF3F TMEM106B KIF5B SCAMP4 HPS6 GAA RACK1 NLE1 STX17 SLC3A2 YWHAQ ZC3HAV1 RPL26 VCP RIOK1 FYN EIF2AK2 MID1 CUL4A TXNDC9 NAPA LMAN1 PDIA3 USP8 MAPRE1 MARCKSL1 ZSWIM8 NBR1 GDAP2 CSNK1A1 SNAP29 TRAPPC9 HSPA8 SYNE1 TBC1D23 SCARB1 PSMB9 SLC27A2 AP1G1 RPL6 RPS5 NUP160 ANXA11 TUBB VDAC1 ARMC8 SNX30 SPAG5 RPS8 LNPEP PALM SLC16A1 PSMA3 PRSS56 SLC7A1 BLOC1S1 SLC16A3 MCM7 CTSA LRRC57 PLP2 CAVIN3 CLTCL1 RPTOR CDC23 KIF13A NCAPG SLC7A5 BST2 PHKA2 CFL1 ANAPC4 BAG2 RPS3 PRKD2 HNRNPU KPNA2 GAPVD1 RPL37A NME1 MPP7 FERMT1 EIF3D NUCLEOLIN RAP1B BAIAP2 SH3GL1 SMC4 POLA1 HNRNPA2B1 SEC23A PSMA7 LGALS3BP SCAMP2 GTPBP1 RABAC1 GNAS GBF1 RAB10 POLR2E ELP1 CNNM3 STK10 FSCN1 DDX17 CD81 CCT5 SLC29A1 SCAMP1 PLD3 RUFY1 FKBP4 GNPNAT1 NANS RAB4B ARHGEF10 KLC2 CCT6A LEPROTL1 MTHFD1 PYGL PTP4A2 GNB2 INF2 ERP44 PLCB3 TOMM34 TKT PSMC2 SYNCRIP NPC1 SNAP23 ATL2 ARRDC1 ZDHHC20 RALB LEPROT MSN KEAP1 RPL35 MME MAPK1 CTSD IPO7 DUSP12 CLTB PSMB6 PSAP EIF2S2 OGT CAPZA1 IGF2BP3 NPTN DHX36 SRGAP2 NHERF2 AHCYL1 PTMA PSMA5 PSMD11 PSMC3 CD63 BLTP3A CPT1A ATP1A1 RPL23 SQSTM1 ANO6 MELTF ANKZF1 GOLGA7 SLC46A1 GPRC5A RABGAP1 VARS1 YWHAE LSM14A CNP DNAJB4 HSPA4 TSPAN31 NCOA4 TRAPPC10 GART ITGAV PSMD13 ANXA5 TMEM237 ARFIP1 GOLM1 PODXL ATP11C YBX3 DENND4C SLC35A2 EHD1 ATP6V0A1 PTPN11 SLCO4A1 FERMT2 MYO1E IMPDH2 CD109 OTUD6B MOV10 SHC1 DHX9 HOMER3 SLC1A4 PICALM ITCH PIP4P1 TAOK1 IGSF3 HGS NDFIP2 TPRG1L TAGLN2 EHD4 RPS3A ABCG2 FKBP3 EIF3K PRKAR2A RUFY2 ATP2A2 EEF2 LYPD3 ABL2 GNL1 CLTC UGDH WDR26 POLD1 TOLLIP NECAP1 ESYT1 VAMP8 SEC16A CTSB RPL13 EEF1E1 DENR HSP90B1 RPL22 EIF3J VAMP4 IST1 VASN RAB11B H4C1 SPRY4 GGA1 IPO4 VTI1B CDC42BPB RAB23 LDHB HIP1 COPS4 PRDX1 RNF13 CAPZB HDLBP TFRC RPAP3 GNE CYSTM1 RAB8A AP3D1 RPL13A ACADVL USP15 PIK3C2A MAN2A1 TMEM50A PELP1 EDF1 ATIC PSMG2 APOL2 GLG1 LRRC8A RPN1 IPO5 MKLN1 VTI1A KLC4 PSME4 PSMA4 HEXB DSG2 IQGAP1 EIF3I TSR1 YWHAG GPI DNAJB1 VTA1 PFKL DENND4A BTF3 STX6 CLIC1 GEMIN7 AP3B1 EIF2D PSMD3 YARS1 SCARB2 OSBPL10 SYNGR3 ACSL3 SEC24B LDHA RTN4 SNX17 TMEM165 DDR2 PAICS AGTRAP TARS1 SDCBP RANBP10 ATP2B4 ATP2B1 SMN1 ZDHHC5 PSMC5 IL6ST JUP TMEM63B CTSL LDLR ANAPC1 RRM1 STOM HARS1 LIFR DYNC1I2 RCC2 RAB12 PSMB7 AP3M1 PGK1 PPP1CB BLOC1S5 NAP1L1 SLC35B2 RNF149 CLASP1 ITM2B TEPSIN RPS10 BCAM SYNGR2 ABCC5 PACC1 DPYSL2 WDR77 CD46 RPS29 PLA2G4A RPS28 AP3S1 GRIPAP1 NPLOC4 PSMD4 ARHGAP1 EIF2B5 MYL6 PACSIN2 RAB14 GRN GFPT2 PSMC4 STX4 NIBAN2 CCT7 RPL27A KLC1 PPP6R1 EPHB4 SLC35F6 BLOC1S2 FAM120A MAP4 ARHGEF28 RPS16 EPM2A CUL3 ILF3 AAK1 KIDINS220 TBC1D5 PIK3R4 AP4E1 DNM2 RANGAP1 PCDH17 MAP3K21 ADAM10 IGF1R WDR44 LARS1 PDCD10 ACTR1A GANAB AP1S2 NUP188 STXBP2 RHOF GNAI2 SLC38A2 CDC50A USP7 PRMT3 ATP11A RAB5A DLAT ABCF1 AP1S1 SCAMP3 PABPC4 DDX1 NHERF1 GDI2 RALA PLXNB2 KCMF1 RFC4 VPS4A LRRC40 AP2A1 VAV2 DAGLB OSBPL11 LGALS1 LAMTOR1 ELP3 MTMR6 PKP2 NOTCH2 M6PR NCAPH FOLR1 AFG2B PPP1CC TNK2 TPI1 TMED1 VDAC2 PRMT1 PAPSS2 GNB4 SKIC3 DTNBP1 RPL35A G6PD L1CAM CHMP2A PTGFRN RPL8 AHCY DSTN WASHC5 OCRL LMAN2 RPS13 RPL14 RPL10A EPS15L1 KRT18 PI4K2A SNX6 PSMD14 RAB7A ACSL4 BAIAP2L1 SNX4 ADAM15 ERGIC1 ADRM1 GGA2 VPS35 PRDX2 RTCB CLINT1 ADGRG2 ZNRD2 PHKA1 ANAPC7 TRAPPC11 PSMD12 HNRNPR PLCD3 ATP6V1A COPS5 PSMD7 FLOT1 NAA25 VPS26B EIF2S1 PDIA4 SEC24D ITGA6 SCYL2 RPL18 XRCC5 MYO1B CYRIB PCYT1A PFKP IGF2BP1 RPL23A SLC39A14 KLHL13 PRPSAP2 CCT3 ANTXR1 PSMD6 RAB6A RPL38 AGFG1 GSPT1 EEF1D PHGDH COPG1 MET TMED9 AP4B1 EIF3H PLOD2 PTTG1IP CHMP4B JAK1 LARP1 NAA10 SLC11A2 LAMP2 SLC12A4 ASS1 RUSC2 FAU TSR3 LIN7C PSMC6 DPP9 GYG1 RAB2A HEATR5B HK2 NACA ATXN10 EIF4G1 PIK3C2B RAB13 ITGA2 SNRPD3 AMPD2 GFPT1 SNX2 PTPN9 GEMIN2 NPC2 SNX5 USP16 MDH1 PARD3 PSMB1 UBQLN1 EEFSEC CHORDC1 PTPN23 HSP90AA1 NAA15 GALNT6 P4HB UPF1 CDK2 CXADR WWP2 EIF4G2 ROR1 RAB35 TCEA1 IMPDH1 RPS6KA3 CARS1 ATP1B1 RIOK2 LMNA ENO1 PPP5C DCTN4 PHKB PUM1 FMNL1 SLC44A2 CUL1 GNAQ TFG ITFG1 NEMF SEC23B RIOK3 ROR2 CLN3 SLC30A7 PSME1 SUB1 RPL36 PRKACA ITGA1 RPS25 MAP4K4 RPS7 MYO5A PSMB5 SEC31A RAB5B NARS1 BASP1 BLOC1S4 SPART TWF1 PLPP3 CCT4 LUC7L2 BZW1 STAMBPL1 ITGA5 SNX9 GPS1 URI1 SH3PXD2A PSMG1 PPP1R3C PSMB3 XRCC6 RPS27 VPS29 PRPSAP1 PRMT5 AFG2A GEMIN5 ARFGEF2 DNAJC6 LTV1 LANCL1 POLR2B CPNE8 CLCN7 BORCS6 EPRS1 TRIM47 ARF4 PDCD6 TPD52L2 HNRNPC THUMPD1 PLIN3 AP2B1 SEC22B GPR107 DNAJA2 DIAPH1 TTI1 DYNC1LI2 PPP1CA ROCK1 ATP13A3 BACE2 RPL29 ANXA6 RPL28 VPS26A EBF2 SYNJ1 WARS1 MTOR TUFM PFKM RPL5 ATP6V1C1 RUVBL2 OSBP NPR1 PLS3 LSR PPP1R3D MARCKS TMF1 ACTG1 SND1 HEXA CD70 SRPK1 TMEM87A CDC123 RPL30 PAAF1 DDAH1 STX8 GOLPH3 PSMA6 CTNNA1 TM9SF4 COPS3 CBS EIF6 CCDC124 CTTN RPS11 PYCR3 VAMP2 RAB9A RPL31 EIF2A ROCK2 RPLP1 PLD1 HSPB1 ATP6V0D1 ZC3H15 SFN SEC13 GNA13 ZWILCH YWHAZ CCT8 STX7 VAMP3 ARL8B KLHL12 KRAS RCN1 SLC20A1 RPS6 F8A1 STIP1 B4GALT1 PPFIBP1 RANBP9 POR CRIM1 OSBPL9 PEBP1 SLC29A2 NCSTN STXBP1 NAPG KARS1 AP1AR SYNRG AGO2 TGFBR1 PSMD1 SLC4A2 PDHA1 PKP3 PA2G4 HPD CCT2 LASP1 PDCD6IP EIF4B NUMB PI4K2B TRIM3 CSRP1 PHKG2 LSS PCDH7 CPD HLA-A ARFGAP1 ATP6V0A2 MCM5 IVNS1ABP FIG4 UBE3C MYH9 AXL SBDS IRS2 PTP4A1 RHOG PSMA2 TUBB6 PSMC1 ATL3 RPL21 TJP2 NMT1 RAD23B DDX20 CTSZ DNAJC13 TMEM63A PKM TMED10 GNG12 UBR4 AGL PPIA RPS2 VPS4B ZW10 DNAJC8 SLC1A5 CSE1L MIF DNASE2 EHD2 RPL24 NSF RPL7A PRKAR1A DNAJC21 CALR PTPRJ RAN RPS19 YIPF6 DAP ACTR1B CD47 PKN2 MCM2 PNO1 SNX27 B2M ANAPC10 NT5E PSME2 SERPINH1 HTATIP2 COPB2 NDFIP1 SPECC1 IPO8 CRIP2 RAB3GAP2 TUT7 EIF2B2 CACYBP TSPAN13 PRDX6 NMD3 DNAJA1 SNX1 LLGL2 RBX1 NAA16 GOSR1 EIF3M ARFGEF1 RUVBL1 NEDD4 GYS1 RHOA LRP8 DDX6 MYO1C RPL9 CAD RPL12 HIP1R IGSF8 SLC12A2 NAA50 ATP6V1G1 NECTIN2 NIBAN1 PGM1 DNAAF5 PDHB RPL19 WBP2 PSMD2 DNM1L USP14 CAP2 ARL6IP1 TXNL1 ARHGAP17 VPS45 CYFIP1 TMEM131L ITGA3 RPS15 SURF4 CCNB1 SKIC2 ADAM9 RPS9 SMC2 BUD31 ELP2 GNAI3 RPS14 GAPDH RPS15A RPLP2 PSEN1 STRAP ABCF2 GEMIN8 DAG1 AIMP1 AP2M1 PSMD8 PRPS1 LDLRAP1 SPHK1 CAV1 PARVA AKAP13 RRAS2 ACLY NUDC TOM1 COPA YES1 GNA11 EZR MPZL1 HFE PRKCD ALDH16A1 SPNS1 DRG1 VAMP7 PTPRF RAB32 ATP2C1 SLC2A1 BLOC1S3 GALNT2 VPS33B HLA-C EIF3B EIF3G RPL36A CD9 BIN1 HSPD1 HSPH1 LAPTM4A EIF4A3 LAMP1 KIAA2013 TARBP1 ANXA1 LMBRD2 ARHGEF2 MFSD1 CLIP1 UCHL5 ATP6V1B2 DMD BYSL AARS1 CD151 ALDH3B1 CPS1 AIMP2 FNBP1 RDX ATG9A NDC80 FASN ITGB1 NEU1 UBE3A FMNL2 CRYZ LRP10 CD320 VLDLR RPL32 LYN

Column: supp_E15-04-0245v1_mc-E15-04-0245-s02.xlsx-means_SE-gene_names; supp_E15-04-0245v1_mc-E15-04-0245-s02.xlsx-means_SE-gene_names_1
Caption: Supplemental Materials
Genes (1358): RPS15A BMPR1A APEX1 GNB2 COPB1 MAP3K21 ALPP PSEN2 NDFIP2 NEDD1 SLC38A7 PTGFRN GFPT1 AGL MTHFD1 SNAPIN TWF1 PATL1 RPL23 AIMP2 ATL2 SCAMP4 SUB1 PSMC4 IGF2BP3 EDIL3 VCL RAB3GAP1 RPL17 RPS17 TJP2 RAB1A CD44 DDR2 IL6ST HNRNPA2B1 ITGAV SURF4 EIF2S1 RPS16 EEFSEC PRKAR2A NUP188 URI1 VARS1 RAB21 MARCKSL1 ADAM10 FBXL18 SYNRG LDHA HGS RPL22 STX6 PPP1R3C CHMP4B IARS1 WBP2 LTV1 GPS1 SLC44A2 SNX17 IGSF3 NCSTN SNX2 ZDHHC20 PRKCD TMEM131L TAOK1 TMED1 UPP1 SKIC3 EBF2 NAGPA LSM14A EIF3L CLTCL1 BAG2 UBE2V2 DTNBP1 B4GALT5 PACSIN3 RPL14 CFL1 TEPSIN RAC1 FYN JAK1 CAND1 VAC14 FTH1 SLC43A3 SNX1 EIF2D AFG2A PLOD2 RAB2A ACSL3 RPS6 IGF2BP1 LDHB EIF5A NHERF2 LMNA PSMA6 DAG1 PSME1 PRKACA RPS20 DDX17 ZC3H15 SEC24A ARHGAP1 VASN PHKB LMAN1 ABCE1 TMED10 PSMC6 PSMD5 ATP6V1G1 TNK2 CSNK1A1 CLN3 SLC16A1 UBE3C KEAP1 AP3B1 AP3D1 HSPA4 HNRNPR RPL32 PPIB OSBP RPL26 KIF5B AP1G2 ARF1 TTYH3 PPIA UPF1 POLR2E DENR RPS25 DHX9 FEN1 RAB23 CD109 NUCLEOLIN SORT1 GNB1 MCM6 RAB14 CAD NAMPT RPL38 EIF4G2 MDH1 SRGAP2 CSDE1 LRP8 LRRC57 CNNM3 STXBP2 RAB4B AP2M1 HEATR5B SMC4 CD47 PRDX6 SFT2D2 MYH9 TXNL1 STX16 PACSIN2 EIF4A3 AP4B1 ATP2A2 RCC2 NAA15 DLG1 KLHL12 DYNC1LI1 PLCB3 RIOK1 SF3B3 RPS3 STK10 DHX36 MYO1B PLA2G4A BZW1 PRKD3 RTN4 AP1AR AAK1 ANTXR1 RALA CAV1 TRAPPC8 RPL36A CLIP1 CD151 RPL34 VPS33B RPA1 HMGB1 METAP2 SERINC1 NUDC PSMB2 BLTP3A ARL6IP1 CCT2 SYPL1 TMEM63B RIOK2 CD320 CCDC50 PSMC5 HLA-C RARS1 ROR1 RPS4X LRP10 ROR2 NIBAN1 RPS8 FAM120A EPHA2 QSOX2 PFKM TRIM3 LEPROTL1 GNA11 DSTN CAVIN1 LRRC47 PRPS2 PACC1 CNP PPP1CC MAP4K4 TMEM179B RAB10 ARF4 CLIC1 SLC35F6 EIF2B5 DIP2B SYNE1 GNAI1 HNRNPA1 GAPDH TLN1 ZDHHC5 UBQLN4 STAT1 BCAM MFSD1 RAB1B MAGOHB PLIN3 AKAP13 NBR1 HOMER3 SLC12A4 KLC2 AARS1 GEMIN8 SNAP23 CPT1A PIP4P1 LIFR RPL23A ANXA11 MTOR CAP1 CTNNA1 RABAC1 SWAP70 RPL13A RAB13 PIK3C2A EPS15L1 RANBP10 FAM3C NANS DENND4C EIF4A1 VPS26B OSBPL11 EPHB4 NCAPG CDC37 CD81 TCP1 ITGA6 UBE2V1 AP1S2 GSPT1 ZYX NRAS NHSL3 PRPSAP1 TM9SF3 SYNCRIP FKBP1A CYFIP1 SNX5 RAB18 SHC1 YIPF6 PAPSS2 PIK3C2B NOTCH2 TPI1 EIF4G1 AP4E1 PHKG2 DYNC1I2 TMEM63A AIMP1 TBC1D23 RCN1 NAA16 STK26 RPL30 RHOF AP3S1 M6PR RPL37A PA2G4 FAU ARFIP1 NPC2 SEC31A PSMD2 IPO5 GNB4 DDR1 KIAA0930 UNC45A STIP1 SLC1A5 FSCN1 RAB7A RAB43 EML4 RPL12 STAT3 OASL ILF3 MARCKS BAIAP2L1 TELO2 RNF149 PDCD6IP SLCO4A1 RPL28 UBE3A AGO2 GPR107 COPS5 CUL3 RPLP2 TPBG USP16 MYADM SMN1 ANXA1 ARF5 RALB SLC4A2 HSPA8 HEXB GALNT2 ARMC8 ATG9A BASP1 MYH14 BACE2 KARS1 EIF3I CYSTM1 NAA50 H4C1 NAPG LAMTOR1 GRN VCPIP1 USP9X PAPSS1 HSP90B1 PARVA HEXA PSMB6 CPNE8 HTATIP2 HSPA5 VPS45 VDAC1 GNA13 RPS6KA3 YWHAG GOLM1 COPA RPL10A GLG1 PSMC2 IVNS1ABP ADAM9 JUP LEPROT RDX ATP6V0D1 SERPINH1 PSME2 RPS2 CCT7 PSMD7 ACAP2 PSMC1 AAAS GYG1 ESYT1 PODXL FIG4 COPB2 RPS18 TCEA1 EIF3J ATP2B1 VIPAS39 DPP9 RANBP9 CPS1 H3C1 RFC4 PTTG1IP SLC1A4 SNX4 NUP160 RAN GYS1 DNAJB1 KRAS BUD31 FASN ATP11C SEC24B OGT PTPN23 MAN2A1 ROCK2 MYOF MYL3 CCT6A SYNJ1 TNFAIP2 MSN SCAMP1 RPS10 EIF3M MCAM VPS4B SQSTM1 THUMPD1 YWHAQ RPL18 TMEM50A TRIM25 CSRP1 PSMB4 EPB41L2 CHORDC1 LTN1 STXBP1 BTF3 RPL19 GAA MARVELD1 RPL15 FARSA PSME4 PLEKHH3 DENND4A ATIC CD63 DDX20 RAB5A EIF3K RPL5 KRT18 CBS PRKD2 HDLBP RPS3A NAP1L1 PSMD8 AHCY COPS4 B4GALT1 DDX19A FOLR1 RAB5B PTMA HSPD1 PRKAA1 LAPTM4A CTTN ZNRD2 PLD3 AGTRAP RAP2B CROCC AXL CPNE3 RPL7 KPNA1 AP4M1 ABI1 RAB9A KIAA2013 PAAF1 ABCG2 PPM1H EZR SRPK1 AP1B1 PVR TPRG1L CDC23 ATP1A1 PPP1R3D UCHL5 RAB3GAP2 P4HB RPS9 HIP1 NEU1 COPS3 TNPO1 RRM1 ACADVL NPR1 TM9SF2 TFG EIF5B PPT1 CMIP ARHGEF10 RUFY1 AP4S1 PICALM SYNGR3 DNM1L MYO1E TGFBR1 DYNC1LI2 SPAG5 CTSL EPRS1 ZC3HAV1 NIBAN2 FNBP1L TARS1 DDX1 DCTN2 STX8 KIRREL1 RPN1 OLA1 COPG2 DNAAF5 SNX30 PDCD4 GEMIN5 BLOC1S5 FMNL1 CTPS1 RAB8A LAMP1 WDR26 FAM234B ST13 TUT7 HNRNPK DNAJC7 DNAAF10 USP15 RPS27 DNAJB4 RPL4 RPS19 PLSCR1 FLNA IGSF8 PSMB5 NHERF1 CDC27 LASP1 DMD PNO1 YIPF5 MKLN1 SPECC1 PSMD3 TAOK3 PITHD1 GEMIN7 BIN1 NCKAP1 REPS1 DNAJC21 ATP13A3 WDR11 ITGA5 WARS1 STX4 TBC1D5 IMPDH1 PRMT3 SEC16A VPS4A BLOC1S3 PPP2R1A HARS1 C5orf15 DHX15 PSMB1 MELTF DDAH1 ATP1B3 ITM2B GANAB STX10 WRNIP1 SLC2A3 TRIM47 VANGL1 SYNGR2 ICAM1 STX17 PI4K2B LYN POLA1 WASHC5 CALR IRS2 ANKZF1 AP2S1 GPI SLC38A2 TSG101 SCAMP2 CCT5 EPM2A STUB1 GGA1 PSMD12 PRMT5 PKM NME1-NME2 PDAP1 TTN VAMP2 CCNB1 CCT8 LNPEP TRAPPC9 ANAPC4 LUC7L2 SEC23B L1CAM RPS13 CTSZ AP3M1 MTREX BLOC1S1 CDK2 EHD1 MAPK3 GPRC5A PDCD10 NPLOC4 HSPA1B YWHAZ TRAPPC5 EHD4 PLXNA1 POLR2B PSEN1 WDR44 PIK3R4 PYGL PPP1CB LGR4 RACK1 RPS14 PPP1CA PRPSAP2 NACA SLC19A1 HPD DNAJC13 EGFR TMEM237 RAB35 AP1M1 NME1 EEF1G ABCF2 RUSC2 AFTPH PSMA1 SH3GL1 ARL8B GNAS LLGL2 VAMP4 PKN2 MTMR9 TPD52L1 EDF1 GEMIN2 VAV2 LGALS1 RPL35 SUMO3 TAGLN2 BUB3 PUM1 MET SLC12A2 SPRY4 YWHAH KIF13A LYPD3 PCDH7 PRPS1 PALM AFG2B KLC1 TM9SF4 CRYZ ATP2B4 WLS SLC3A2 PTP4A1 NAA10 SLC35B2 AP3S2 ACTB ZWILCH RHOB RPS11 PKP2 SDCBP RRAS2 BST2 TOM1 PPAT CUX1 YBX1 DNPEP PIP4K2A MAP7D1 DRG1 RPL9 ZNF622 TSPAN3 RPL6 SNX6 ITGA2 ENO1 KCMF1 SEC22B PSMD6 RPS27A IST1 ANXA4 MCM5 STX12 PSMD1 FLOT2 ALDH3B1 PPP6R1 CPNE2 RPS21 FERMT2 ATP6V1C1 CTSB IQGAP1 TRAPPC11 SERBP1 EIF3G SLC30A1 H2BC18 EIF5 MAPK1 SNRPF SCYL2 UGDH CAST CAPZA1 TFRC EIF3E HLA-A ATP6V1A AP2A2 PEG10 STX7 LANCL1 TPD52L2 CDC16 DNAJC2 DUSP12 KPNB1 PRRC1 RPTOR SLC35A2 VAMP8 IFRD2 PLS3 LDLRAP1 EEF1A1 ATP9A EIF2A NEDD4 GNAI2 ZNF706 PSMD13 WASF2 TXNDC9 PPP2R2A WDR77 LSR CLCN3 EIF2B2 ATP1B1 SLC2A1 ACLY KIDINS220 EIF4B TMEM106B RUVBL2 RPL11 UBE2N DIAPH1 RUFY2 PI4K2A GAPVD1 TSR1 ANXA6 PTPN11 USP7 ARHGEF28 ELP3 KLHL13 SNX3 MIF HFE DCTN1 GLB1 MPP7 SNRPD2 F8A1 BLOC1S4 EEF2 TMBIM1 RAB34 RUSC1 EEF1E1 CPD RPL3 CSNK2A2 ROCK1 CD9 MYO5A DPYSL2 EIF2S3 SCRIB PCDH17 GOSR1 CACYBP TPP2 PSMA7 EIF3A HIP1R RPS7 LRATD2 ATP2C1 RPL18A ECPAS RAB12 EIF3D CDC123 MCM3 SLC29A2 PAICS PCYT1A RPS23 ITGA3 SLC38A1 ANAPC1 CYRIB HSP90AA1 ARFGEF1 BAG6 NDFIP1 DDB1 DDX3X ITFG1 ALDOA OCRL ARRDC1 PDHA1 TOMM34 TM7SF3 STRAP BYSL NOB1 NCAPD2 EIF3F ABCF1 NMD3 ANAPC10 ARFGEF2 OSBPL9 YWHAE RPL35A CAP2 PSMD14 LDLR RPSA BLOC1S2 GNG12 PHGDH PSAP TSPAN13 LRRC8A SLC46A1 NPTN MOV10 VTI1A PPFIBP1 PTPN9 NCOA4 PGK1 ITGA1 CSNK2B NECAP1 RTN4RL2 TKT PYCR3 TRIM27 PLXNB2 RPL13 APOL2 AGFG1 PKP3 FAM91A1 OSBPL10 HSP90AB1 GOLPH3 GOLGA7 SNRNP70 TBC1D4 DCTN4 PLBD2 DLAT TNFRSF10B RPS5 XRCC6 KPNA2 SLC7A1 LSS MAP7 SCAMP3 RPS24 CDC50A PEBP1 CARS1 ZSWIM8 AP1S1 RPS15 SNAP29 TUFM YBX3 PFKL ADAM15 VAMP7 RAB6A DAGLB RAP1A GBA1 PSMA4 FNBP1 FLOT1 DNASE2 RPL24 TUBB4B PSMC3 USP8 CLINT1 PCBP2 IPO8 ASS1 H2AC4 MAP4 VPS35 CDC42 CUL1 PSMD4 RPS29 NAPA HSPH1 ADGRG2 PABPC1 EFTUD2 IGF2BP2 DNAJA1 NEMF NCAPH AP2B1 ARCN1 RIOK3 DDX6 UBR4 RAB5C FMNL2 SBDS ERGIC1 GGA2 HK2 RPL21 AP2A1 SEC24C STAMBPL1 PRDX1 MTMR6 DARS1 ACSL4 DSG2 XRCC5 EIF2B1 ATXN10 VPS29 LGALS3BP CLTA KNTC1 RPL27 PRMT1 POLD1 TPD52 DNAJA2 EHD2 GRIPAP1 GNS SLC7A5 RBBP4 CCDC6 NLE1 RUVBL1 LRRC40 RPLP1 BROX ABL2 CTNND1 GNAQ MYO1C ERP44 FER CLTC RHOA PDIA3 RAB32 PDIA4 PRSS56 ANXA2 COPZ1 ELP2 FKBP4 GART F11R SEC24D VPS26A SND1 CLCN7 PSMG1 HINT3 PRKAR1A ILK SNX9 NPC1 KLC4 SLC29A1 ATP6V0A2 ATP11A RHOC ARHGAP17 TCF25 INF2 RPAP3 PSMA2 RPS28 COPS8 CD70 SLC30A7 POR PSMB7 PCBP1 PELP1 CHMP2A MRC2 SLC27A2 AP1G1 EIF3C TRAPPC13 SEC23A PYGB PHKA1 SNX27 ACTR1B RABGEF1 ITCH BORCS6 EEF1D SH3GLB1 EIF1AX ANO6 HNRNPU CUL4A USP43 HPS6 LAMP2 EIF6 TRAPPC10 GALNT6 PGM1 DNM2 TUBB SPNS1 HSPB1 EEF1B2 GEMIN4 CDC42BPB ACTG1 SEMA4B PSMA3 MME TOLLIP RFC5 VTI1B VAT1 RPS26 RPL27A MVP C17orf75 SEC23IP RPL8 GTPBP1 IPO4 YWHAB PSMG2 UBE2M ALDH16A1 CD55 MYL6 TRIP10 TUBB6 CTSD BSG RAP1B ARFIP2 AHCYL1 GDI2 NARS1 ATP6V1B2 ITGA11 MYL12B TRAPPC3 ANKRD27 LMBRD2 CCN1 VDAC2 PABPC4 B2M PLD1 ZW10 PGAM1 GAK C8orf33 VTA1 BAIAP2 NDC80 STBD1 TMEM165 PTPRF SLC39A1 RNF13 GSK3B LARS1 NMT1 VAMP3 SEC13 SLC11A2 BAG3 TMEM87A NECTIN2 CAPZB CSNK2A1 RABGAP1 FKBP3 TUBA1B IPO9 GTPBP4 SCARB1 SCARB2 IFITM3 VCP ZNRF2 ATL3 YARS1 SLK LMAN2 PLCD3 ADRM1 SNRPB NUMB RPLP0 SH3PXD2A ACTR1A CTSA YES1 MCM2 GET4 TMF1 TTI1 MCM7 NAP1L4 SPRYD7 VLDLR EIF3B COPG1 MPZL1 CCT4 PRDX2 STOM RANGAP1 LIN7C PARD3 RTCB CALU RAB11B RAB4A CLTB NAA25 SLC39A14 ANAPC7 RPS12 PSMB9 PTPRS WWP2 OTUD6B ITGB1 SKIC2 RPL7A TARBP1 DAP FARSB CAVIN3 ARHGEF2 NT5E SFN GFPT2 ELP1 PSMB3 SMC2 MAPRE1 RBX1 RPL36 HSPA6 GDAP2 AMPD2 LARP1 SNRPD3 IMPDH2 CCT3 RAD23B STXBP3 ATP6V0A1 EIF2B4 TSR3 PLPP3 PHKA2 CLASP1 IGF1R UGP2 NUP155 PSMD11 PFKP CSE1L GBF1 ANAPC5 RPL29 IGF2R DNAJC8 CCDC124 SLC20A1 RPL10 PPP5C PTP4A2 FERMT1 PSMA5 EIF2AK2 USP14 ANXA5 MID1 PARP4 CDK1 SPHK1 EIF3H TMED9 ABCC5 GNPNAT1 CXADR RPL31 TSPAN31 TRAPPC12 GNAI3 AVL9 SLC16A3 PTPRJ ARFGAP1 GNL1 CRIP2 PDCD6 DNAJC6 PYM1 NSF UBQLN1 MCM4 PDHB CRIM1 IPO7 G6PD GNE CD46 TGOLN2 RHOG SPART EIF2S2 ACP2 HNRNPC ITGB5 PLP2
